Source: Rummagene, which extracts columns of genes from supplementary tables. Genes are given as human symbols even where the study used another organism, and not in the table's order.

Genes (26): ABCA10, BBS10, BRCA2, CES5A, CFTR, CILP, CTC1, CYP2D6, DNAH6, DNHD1, EFCAB5, EPPK1, FER1L6, FLG2, MYBPC3, MYCBP2, PPP1R13L, RGS12, RTKN2, SCNN1D, TGM6, TRDN, TTN, WDR87, ZNF175, ZNF334
Column: v1.xml-Table_2-Gene

Paper: PMC8775355
